Paper: PMC4237351
Source: Rummagene, which extracts columns of genes from supplementary tables. Genes are given as human symbols even where the study used another organism, and not in the table's order.

Column: pone.0112399.s004.xlsx-SupTable2-Unnamed_1
Caption: around 30 (7–8%) of the encoding genes were implicated in neuropsychiatric or neurodegenerative disorders (**Table S2**)  AGP LCC network genes. List of the 416 genes included in the AGP LCC with information on gene-wise association P-value, specificity score for ASD and previous findings regarding implication in ASD and other neurological disorders.(XLSX)  Click here for additional data file
Genes (415): CFDP1, PRKD1, RAB11FIP5, RTN3, GLS2, RASL12, EXOSC7, RORB, TTBK1, PXN, MDK, EXOSC10, CSDE1, SDSL, CCDC17, TUBA1A, ADAMTS13, ATP5F1A, SYNGAP1, NPHP4, TSC2, NEDD8, PTPRJ, PALM2AKAP2, TNFRSF19, SPATA20, ZNF446, ATXN7, ZDHHC3, CFAP53, ERN1, CHMP5, RAP1GAP, MYL2, EIF3E, GRIN3A, PSMD6, CUTA, FANCA, TERF2, RPL32, NRGN, ACTN3, NDUFS1, ARIH2, WAS, DNMT1, IL17RD, TLX1, JUNB, FOXH1, CD81, RCOR3, CIAPIN1, SAP130, SMAD7, SNRNP70, PPP2R5C, PBRM1, FGFR3, METTL9, LMNA, NUMA1, AP3D1, PPP2R3A, FLOT1, LRPPRC, SCYL2, MRTO4, S100A9, CERT1, P2RX7, NECTIN2, PTPRB, ST6GALNAC2, ERAP1, ACTN2, GABRG2, COL5A1, WIPF1, SCNN1B, MRPL4, ETV1, SGSM2, TAC3, EXOC2, IGFBP5, MPP1, NFKBIE, PITPNM1, PER2, TAOK3, TUBGCP4, GNG12, XRN1, POLR2L, ITGAV, KAT7, PGD, POLR2C, PSMD8, MEIS1, FGF1, ANKRD52, SRP9, LRP4, SMC1A, SRP14, PAX5, PLAT, CALB1, VWF, SAP30BP, BAG1, PRDX1, FBLN5, BHLHE40, BAHD1, ANKRD17, FLII, ASB1, FHIP1B, MED25, PRKCB, RAD23A, RAB32, RPS26, KRTAP4-12, RPS2, GMEB2, RASSF5, PSMC3, PBX3, RAB25, UBA2, RNF7, RING1, YAP1, CD36, EPAS1, NFYC, SGO1, ZDHHC4, TLE1, HOXC13, CNPY2, FSCN1, RECQL5, GRIP2, G3BP2, S100A11, COTL1, DCTN5, CKAP5, PPP1R14A, XRN2, PCM1, NR4A1, SALL1, YES1, PAEP, HNRNPL, F2R, INA, SERPINB3, CHMP4A, GPR26, NRAS, SDC1, PPP1CB, GGN, STAM2, IRS1, SPINT2, MID1, ATP2B2, KRT6B, GDA, CBX5, NASP, BTN1A1, MET, OSBPL6, ATXN3, TES, RRP1B, TRIM63, UBE2W, PFKP, SMAD3, B2M, ALDOB, IKBKB, NCALD, SMARCA4, BCLAF1, SNTB2, DAPK1, NR3C1, SMC3, GABRB2, ZNF451, SP140, EFHC2, RASSF1, FANCL, PINX1, WDR33, PPP5C, RC3H2, TGM1, KRT19, CR2, UCHL5, GPBP1L1, EXOSC2, RALGDS, TPM1, KANSL1, CNTNAP1, AMBP, TELO2, NR1D2, NINL, VCP, TCF7L2, PACSIN1, CHMP6, CHD4, LEPR, TAPBP, ATP5MF, MRPL13, TRAF6, MAP3K13, ZNF165, ABI1, TEK, DLG3, IFNGR2, JUND, MDC1, APOL5, PRMT1, RANBP9, UBE2I, AFDN, BBS4, SCNN1A, TRAF5, PLK3, CNTFR, SPAG9, MTHFD1, PRC1, MPHOSPH8, SNX4, PLK1, CHAF1A, POLR2D, SOX7, FBXO5, RAD18, BRI3BP, ASH1L, ANXA7, TLE4, PTPRE, RUNX1, MATK, GRIA3, SPTBN1, MCM10, NDUFA1, ASGR1, RAD50, RNF216, IER3, FOXF2, SHANK3, SNX2, DGKZ, FASLG, SSRP1, ZNF24, DSN1, CYFIP2, ARL8B, AHSG, TTN, TOP3A, HAUS1, SYNE1, TUBB, POLR2B, CHRD, CS, DLG4, HTR1A, DOK4, UBE2D1, RNF138, ENAH, RIPK3, PFKL, JAK3, DAXX, TLR4, NUP155, EXOC7, TFAP2B, ABL1, ARRB1, EPHA7, UBE2L3, LGALS3BP, HTR1E, CTSB, SMG7, CCDC59, PRKAR2A, PTPRO, CBFA2T3, CNTF, CCDC186, GFI1B, PACSIN2, IKZF4, CUL3, CA12, RASD2, CDC25C, SYNJ2, GTF2F2, NSF, POT1, NACC1, MAVS, AKAP5, CALR, EXT1, SOX4, ZNF655, FEZ1, ATR, CARM1, AIRE, CLEC3B, UIMC1, STAR, STAP2, TUBA1B, CUX1, GLRX3, NPHP1, RPL24, HNRNPU, STAMBP, STAT2, ZNF408, SDC3, USF2, GADD45GIP1, GBE1, ANXA1, HDAC4, RPL35, ARPC1A, VCL, GNAI3, SPOCK2, QPRT, CSNK1E, HSP90AA1, DAP3, MAPT, RNF144A, TBK1, SRI, RPLP0, TUBB4A, PPARD, LSM1, PAPPA2, ELOF1, GDI2, NCKAP1, RAB1A, RGS12, PHLDA1, RPS23, TIMM50, CAPN3, FGFR1, TSPAN4, ECSIT, RPS6KA1, TRIM27, CHD1, ZBTB11, TLK2, IL6R, RGS2, TRAF7, ARHGAP1, PPIC, GABBR1, SIRT2, KAT2B, EIF2S3, ATF2, FLOT2, TEX11, BEND5, TP53BP1
